Gene lists read by software from the paper's tables and supplementary files (Rummagene). Names were converted to human gene symbols, whatever the organism studied; row order is not kept.

Genes (17): LEF1, POU5F1, EPCAM, BMP8A, ID1, CHRD, NANOG, SOX2, CD44, ABCG2, SMAD9, PROM1, COMP, KLF4, CXCR4, DCN, ID3
Column: 13046_2019_Article_1296.nxml--Gene
Caption: Green PCR Master Mix (TaKaRa Bio, Shiga, Japan). Primer sequences are listed in Table **1**  Sequence if PCR Primers Used in This StudyCD133CD44ABCG2KLF4SOX2NANOGOCT4EPCAMCXCR4LEF1COMPBMP8AID1ID3SMAD9CHRDDCN

Paper: PMC6625065
